Paper: PMC4853868
Gene lists read by software from the paper's tables and supplementary files (Rummagene). Names were converted to human gene symbols, whatever the organism studied; row order is not kept.

Column: 13287_2016_Article_326.nxml--Gene
Caption: nine transcription factors involved in cell cycle regulation compared to the pIRES-transfected cells (Table **1**)  Statistically evaluated impact of mouse HCN2 to the expression of transcription factorsATF3ETS2GTF2BID1MYCNFATC3RELTBPTGIF1
Genes (9): ETS2 TGIF1 ATF3 ID1 MYC TBP REL NFATC3 GTF2B
